Gene lists read by software from the paper's tables and supplementary files (Rummagene). Names were converted to human gene symbols, whatever the organism studied; row order is not kept.

Genes (7): ADIPOR2, CACNA1C, CACNA2D4, DCP1B, FBXL14, LRTM2, WNT5B
Column: KEPI_A_2038412_SM6220.docx-4-TC_gene
Caption: Supplemental Material  Click here for additional data file

Genes (13): AKR1C4, CD81, CTSK, DACT2, DCP2, DIP2C, EHD4, HSPD1, KCNC4, MAP6D1, PHRF1, PTPRU, WNT5B
Column: KEPI_17_2038412.nxml--Nearest_Gene
Caption: Epigenome-wide associations of maternal adherence to the Mediterranean diet during pregnancy (rMEDp excl. the alcohol component) and offspring cord blood DNA methylation level for cytosine–phosphate–guanine sites (P < 1 × 10−5)WNT5BDIP2CAKR1C4PTPRUMAP6D1DCTN1-AS1LINC01881CD81DACT2DCP2CTSKPHRF1EHD4KCNC4HSPD1

Paper: PMC9586614
